Paper: PMC11147751
Gene lists read by software from the paper's tables and supplementary files (Rummagene). Names were converted to human gene symbols, whatever the organism studied; row order is not kept.

Column: 41375_2024_2268_MOESM1_ESM.docx-4-Mutations
Genes (31): TET2, RUNX1, NPM1, GATA2, WT1, SF3B1, NRAS, IDH2, BCOR, U2AF1, KIT, CEBPA, ETV6, PTPN11, PPM1D, JAK2, IDH1, ZRSR2, ASXL1, SRSF2, NF1, KRAS, CUX1, DNMT3A, EZH2, STAG2, FLT3, RAD21, TP53, BCORL1, SETBP1
